Paper: PMC11954817
Gene lists read by software from the paper's tables and supplementary files (Rummagene). Names were converted to human gene symbols, whatever the organism studied; row order is not kept.

Column: mmc1.docx-2-Gene
Genes (7): GAPDH IL6 MUC2 NR0B2 NR1H4 SMPD3 TJP1
